Paper: PMC12054822 (part 2 of 2)
Source: Rummagene, which extracts columns of genes from supplementary tables. Genes are given as human symbols even where the study used another organism, and not in the table's order.

Column: pnas.2415425122.sd01.xlsx-D_Integrated_scRNAseq_PCmarkers-gene
Genes (569): GRM1 ASIC2 PRKG1 UBE2S TUBB6 SLIT2 CCNB1 SLC6A11 KCNMB2 THSD7A PLCE1 RACGAP1 CLMP CNTN6 CALB1 KPNA2 MSMO1 MAD2L1 FOXP2 SHROOM3 GPC4 RORB PTPRM SLC1A3 HMGCS1 SEZ6L SLC9A9 SLA SDK2 ANLN CXCR4 ARL4A BUB1 YAP1 DLGAP5 NHSL1 KCTD1 MYO5B STK32B NEK2 NPSR1 CKAP2 RAI14 MCM10 CA10 C21orf58 EYA2 CDKN1C ARHGAP11A MPPED2 COL6A6 GPC3 GSN MEIS2 ZIC1 NDC80 ARHGAP6 KCNH7 CDH4 GRIK3 UST CPNE8 CASZ1 SMC4 SCD DBF4 PTPN13 MEIS1 KIAA1217 IQSEC3 PCP4L1 SMOC1 DOCK1 SEMA6D FBXL7 ZMAT4 NDNF ID2 POLA1 HUNK NKAIN1 DCC PIF1 PLD5 CACNB4 GRIK1 IRX1 SYT4 PAX7 TCF7L2 CCDC148 TOX3 TROAP CCND2 NRG1 CD9 DIAPH3 CEP152 AURKB BRIP1 WWC2 DLL3 GAS2L3 BOC SQLE CACHD1 MYO10 ITGB3BP UNCX SOX5 EPHA4 GADD45G E2F7 KCNT2 STIL CA8 CCDC150 RND3 TTK LDHA RELN DLL1 C1QTNF4 SCG2 BIRC5 PRR11 STK3 AKAP7 EBF3 CRB1 SH3RF1 NPHS1 PTTG1 TPX2 MFGE8 SPC25 RASGEF1B PBK COX4I1 DACH1 KIF18A EEF1A2 CREB5 KIF20A KLHL1 FAR2 CDCA8 RARB PIH1D1 UTRN SEMA3E FDPS DEPDC1B EPHA7 PLXNA4 SHISA6 CNTN2 SLC24A3 PRC1 ADAMTS6 ASPM SUCLG2 SLITRK5 RAD51AP1 SFMBT2 RGS20 CCDC85A CRYBG3 SLC1A6 CDCA2 PPP1R14C FGFR3 GOLIM4 METRN KLHL4 CDH20 CYP26B1 BMPR1B FNDC5 SORCS3 PIEZO2 CNTN3 CHEK1 ITGB8 ARHGAP22 BCL11A BORA EBF1 GRIK4 CENPP EPHB1 ELAVL4 MKI67 POU3F1 CDCA3 ZFP36L2 ROBO3 IRX2 CDH13 ID3 UBE2C PTF1A SLC6A1 NCALD SFRP2 MID1 ARL6IP1 CENPE VIM FBXO5 CLSTN2 NOTCH1 FRAS1 POLE2 UACA ADARB2 UBASH3B FAM78B BRCA2 MND1 SLC25A37 VCL GLI3 EDNRB PDLIM3 GNA14 SOX4 ARSB CHMP2B LRRC3B RGS3 ID1 KCTD12 NEIL3 NCAPD2 TNS3 FGFBP3 IER2 CDC20 NKAIN4 FIGN WWC1 SPATA6 SASH1 CADPS2 NRARP NHLH1 RCN1 KCNIP1 PBX3 PARD3B CENPK ZNRF3 ENPP2 PRIM2 GRM3 FOXN2 ZBTB16 ZFP36L1 RFTN2 CDK6 PTPRO PCP4 TUBB4B IGFBPL1 FGFR1 PTPRK NFIB ELAVL2 FREM1 RPS4Y1 CKS2 TYMS GALNTL6 HMGA2 NUSAP1 KIF4A RAD51B PDE1C BARD1 LUZP2 ANK1 PDE11A PRDM13 FANCI DGKH PTGER3 HSPB1 PREX2 CSRP2 PTPRZ1 RRM2 WNT7B GPC6 CYP26A1 POLQ BNIP3 TMTC1 PARPBP SPOCK2 GRB14 AFF2 POU4F1 HSPA1A NES TACC3 NEFM CENPA VEPH1 FABP7 NCKAP5 PCDH17 HMGB2 IGF1 NRP2 SPAG17 HES6 ISLR2 RBMS1 HMMR KITLG CCNA2 PON2 KIF18B B2M OSBPL10 KIRREL2 ESCO2 MYO1E MEGF10 CHST15 KLHL5 MYO16 AKAP13 PRMT8 EPHA5 KIF20B CKAP2L ROR1 SACK1D PLCXD3 ATP2B4 LTBP1 NNAT ZNF385D HES4 COL5A1 ESRRB GPSM2 LMO1 PCSK2 CDH11 HELLS NYAP2 ASCL1 NEUROG2 PRELID2 NIPAL2 SAMD5 ASXL3 ADCY1 SIAH3 LAMA1 KIF23 CRB2 RGMA KIFC1 EBF2 GREB1L RND2 DDIT4 ZFHX3 GAD2 PIP5K1B CCDC102B AASS SLIT1 NCAPG TFAP2B LGR4 PTPRE ZIC2 CACNG2 LPL ZNF521 CHEK2 SHCBP1 FSTL5 PAX3 KCNN2 SOX9 BUB1B PDGFC UBE2T RYR3 STAC MGST1 KIF15 CLSPN BRINP3 CCNB2 KIF2C TBC1D4 DGKG GLDC KIF11 TUBB2A PLCB4 DMBX1 NELL1 SLIT3 HES5 MAN1A1 POU6F2 ZNF804B FGF3 HS3ST2 JUN CDH9 CRABP1 TIMP3 BRINP2 CRISPLD1 ADARB1 MXD3 GLI2 APOLD1 DNAJB1 CBLB PTN GHR SYNE2 JAG1 KNSTRN RGS16 LOXL2 RTKN2 SKOR2 ZBTB18 CACNA1G LRP2 ZNF804A CEP128 DPY19L1 MASP1 KIF26B ATP1A3 GTSE1 TOP2A THSD7B CD81 GNAL ABHD3 NRP1 BLM MIS18BP1 CDC25C NTNG1 CEP55 LIN7A OSBPL3 IGFBP2 DTL P4HA1 RGS6 NDST3 BRCA1 HMGN2 TAC1 SEMA3A FGFR2 ILDR2 BCHE DDAH1 NUF2 PCSK5 TRPM3 HMGCR CHD7 ITPR1 MGAT4C SCN9A CEP112 TRIM59 DEPDC1 POSTN TCF7L1 THSD4 PARD3 CHST11 SIPA1L2 SST SDK1 RFX4 INTU VAV3 WWTR1 SEMA3D POU3F2 PDLIM5 ANKRD44 TRPC4 PREX1 AURKA TRPC3 HJURP SMAD3 PARP8 CDKN3 PLK1 ST18 FAT1 COL4A1 ANP32E TMEM132C NEFL PAX6 NDE1 RFC3 SEZ6L2 CSGALNACT1 CDK1 LY6H GULP1 UBB BMP5 ANKRD33B ZFHX4 MMS22L TAF4B PEG10 GPC5 ECT2 COX6B1 COL24A1 KIF14 CCDC18 HSPA1B SPRY1 SKA3 SAMD3 SORCS1 STK33 CALD1 INSM1 PLXNA2 OLIG3 COL4A2 ARHGAP20 CENPF TTYH1 KLHL29 RGS17 IL1RAPL2 SH3PXD2A PSRC1 VGLL3 HES1 PLCH1 ADAMTSL1 CLYBL TAC3 TMEM132D MELK LRIG1 NETO2 RGMB ATAD2 GABRA1

Column: pnas.2415425122.sd01.xlsx-F_GeoMX_VZ_vs_oSVZ-label
Genes (306): DUSP26 CNOT1 FAM222B CORO2B STBD1 KIF15 TBC1D3C SSR4 BRSK1 TPGS2 CTCF PPRC1 AURKB KLHL24 DCTN3 CEP295NL SPHK2 TFAP2B EBF2 WSCD1 DDX6 FZD10 KIR2DS1 RTL8C CHGA TRIM59 RAI14 RACGAP1 FBLL1 COL5A2 PCMTD1 FAM13C TUBB2A RNFT2 ELAVL4 AUTS2 LMO3 HSPA9 DPYSL3 FGFR3 DLGAP5 RCC2 PRMT2 COMMD6 MYCN MATR3 BRD4 STXBP1 LARS1 PPIL1 PHLDB1 CCDC85A TTK MEIS1 MSI2 ARL4C TDRKH RNF170 KIF20B NBPF14 FOXE3 GPC4 ELAVL3 SMIM18 ACTL6A SEPHS1 DTX4 CCDC88C NBPF19 ZCCHC17 PREX2 RTTN NRF1 CCNT2 SCN3A CDKN3 BBLN RGMB RGMA STAT5B RUNDC3A TOPBP1 MRTO4 TMPO R3HDM2 INCENP CYP26A1 GPT2 BIRC5 PARP6 IFT57 SPEN AFAP1 TUSC2 UNCX TDRP TBL1X CKS1B ANKRD13A CNIH2 SEMA6C TIA1 KIF21A MEPCE SCG3 LENG1 GABARAPL1 TAGLN2 FAT4 ZNF117 ALAD COX7C PLCD1 FNDC5 ATP5F1D ZBTB16 ADGRG1 CD24 MGST3 PCNA GANAB TEX10 EXTL3 TROAP CLIP2 CCDC92 TXN SMARCB1 MUC1 UQCRB SLC22A15 TMEM131 DBF4B IQSEC1 UTP18 BLOC1S1 PTPRZ1 CACNA2D1 STX12 SCRT1 CDC7 ASPM UBE2E2 ARHGAP11B GLUD1 LCMT1 NRSN2 ATP5F1C GPC2 ANP32E CDC20 IRS2 SLC45A3 JADE1 RIF1 KCNH2 SPSB3 NOC3L MYT1 NAA25 KIF11 KIF13A CHD7 GSTA4 MRPS26 MTX3 CCDC85C FLYWCH2 SRSF3 NHSL1 RAD23A MCM5 PRIMA1 COX7A2 GAS2L3 GNG2 POU3F1 PRPF8 PAPSS1 PKIA TACC3 BIVM WRN ROBO2 IFT172 PPP1R18 FOXK1 TXNDC16 SH3BGRL3 RPS6KL1 KPNA2 SPATS2 PIGS MYT1L ASAH1 LUC7L3 WDR47 ZFHX2 GRIK3 TPX2 NHLH2 LRRC28 LHX1 SOBP ECT2 GOLGA4 NECAB3 CNTN2 CDH2 AAAS SGO1 TRAFD1 SOX2 NKIRAS2 MYEF2 CS TTLL7 LENG8 EPB41L4A LHX5 CTTNBP2NL MICU3 MAGED1 PROM1 DHX15 PARD3B CCNB2 GOLM1 NAA15 TTC3 GNB2 SRSF10 SPATA13 PRRC2A CLASP2 KIAA1549L SIRT6 KMT2A TPR TMBIM6 GRIN1 SMC2 DPYSL2 CKS2 CRABP1 UPK3BL2 ALDH2 MAPRE3 CCND1 KAT6A FIZ1 SLC35F1 C12orf57 P4HA1 KALRN ZC3H13 SHD NDC1 PLXNA3 TAGLN3 LARGE1 MTMR10 SH3BGRL2 FAM219A BMS1 MAP3K9 ZNRF3 ID2 DCX PTMA FKBP10 RFC1 XPOT TUBA1C JUP NCAM1 SPTAN1 GNL3 ARHGAP5 CATSPER2 CCN2 SGO2 TUBB3 LRRC24 CCNA2 SORBS2 GAD1 FARP1 ST7 CTTNBP2 MAP3K12 BRI3 CKAP2L USE1 EIF2S3B TUBB6 PNRC2 XPR1 MAP4K4 NRSN1 TUBB DTYMK TMEM106B ANO10 IGFBP2 FYN

Column: pnas.2415425122.sd01.xlsx-G_GeoMX_VZ_vs_iSVZ1-label
Genes (59): BIRC5 TROAP ARGLU1 H2AC11 H2BC12L LENG8 CKAP2 RACGAP1 FLYWCH2 H1-5 TET1 ARID1A RAD51AP1 TDRP SAMD14 UPK3BL2 DEF8 TOP2A FGF11 MKI67 ACYP2 ATP5PF CASTOR2 RANGAP1 DNM1 NUDCD2 CIAO2A H2BC3 GPR161 ECT2 SKIC3 ACAP3 H3C13 H2AC20 UBE2S STARD9 TRIM59 UQCC2 SGO2 DYRK2 H2AC19 HDAC3 CDC45 ARL6IP1 H3C1 KPNA2 MEPCE LIMS3 POLR2A ZGRF1 UBE2A HSP90B1 PRRG3 SFI1 ASPM PRRC2C NDE1 AKAP9 CSRNP2

Column: pnas.2415425122.sd01.xlsx-H_GeoMX_VZ_vs_iSVZ2-label
Genes (115): GFRA1 CPSF2 H2BC10 H3C3 TDRP PTMA NDE1 H4C1 RNASEH2A INSM1 LCMT1 CCNL2 H3C7 SLC39A10 CKAP5 PCBP4 PRDM2 H3C6 NHLH1 ACVR2B PARP2 CCNA1 DNMT3B H2BC15 H2AC14 SRRM4 SNRPA PSIP1 TPM4 ZWINT H4C9 PRR11 EMP2 SLC35A1 H2BC7 CORO2B H2BC9 FAT4 DNM1 NAA15 PAPOLG GTF3C4 CASTOR2 STBD1 PRRC2A FANCI H3C8 FANCA HUWE1 TYMS UPK3BL2 HDAC8 MYT1 H2BC17 FOXK1 EFNB2 ZMIZ1 H1-2 CKAP2 H2AC4 ZNF117 LHX1 ZNF618 NDUFV1 MUC20 TRIM59 INPP5K DCX STXBP1 H2BC6 ASPM HIPK2 LMNA H2AC17 H4C6 KPNA2 H2BC5 HNRNPA3 TFAP2A NCOR2 TROAP H3C4 CDC25B TUSC2 H3C2 PCLAF COMMD5 H2AC8 PDLIM5 KMT5C MEPCE RNFT2 CRIPTO S100A13 GPR161 CEP295NL DDX1 H2AC25 HDGF CDCA5 CDC45 CNTRL H2BC13 NRSN2 WSCD1 TIAM2 SUMO2 MYL6 AIMP2 H2BC18 CCN2 TNPO1 TFDP2 PPP2R3B RAD54L

Column: pnas.2415425122.sd01.xlsx-I_GeoMX_iSVZ1_vs_oSVZ-label
Genes (242): SRSF2 PAWR ARHGEF9 TLCD3B CNTN2 ZIC3 FGFR2 TMBIM6 MLLT11 PCBP4 ARMH4 TMEM163 WDHD1 SF3B3 MYCN SOX2 SSBP1 CSPG5 BAZ2A TROAP LHX1 MYO6 CPE PLCD1 UNCX ZC2HC1A CORO2B TDRP PARD3B RUFY3 C14orf132 ATP5F1B RIC8B TUBB4A EXOC6 DUSP26 KHSRP AURKB SH3BGRL3 SPART PPP1R1A PTF1A LEPROTL1 MAPK15 BTBD9 DNAJA1 UBE2G2 CTDSPL2 SH3BGRL2 FAM111B TMPO ZNF385A ATP2B4 PALS1 PLEKHO1 PKIA ZC3H13 ARGLU1 PPP1R15A SPRED1 CYP26A1 TCF19 RUSC1 MCM10 SRRM3 TCF7L1 GPT2 CSDE1 RBM5 LDHA PPIL1 TIAM2 SFI1 TFAP2B PRMT5 KIAA1549L ARPC1A CLIP1 AP2A1 ILF3 ATAD2 ZC3H18 DDOST ZNF609 ACTL6B IGFBP2 POLE2 DIS3L HK2 CDC45 ELAVL3 CCDC88A NDUFB8 GUK1 DNAAF9 CRISPLD1 WRN SNX5 UBE2E3 DYNC1H1 BMS1 AFAP1 DDX50 PIK3R3 NGRN TVP23B ECEL1 RMND5A CALCOCO1 ARHGAP21 STMN2 MIF4GD DBN1 ANAPC5 FAM13C STAT5B CLASP2 RAI14 NUAK2 WDR91 POU2F2 ARRDC1 CCDC8 INA CACNB1 PRC1 KCTD13 TAGLN3 GLCCI1 ZNF491 TFDP1 KIFAP3 FPGS PRKDC SPSB3 DCTN2 TMEM170A KIF13A CHD3 VAT1 PROM1 CACFD1 TNIP1 SATB1 SIRT2 DKC1 TMSB10 CELSR3 MSH6 CELF3 CKLF G3BP1 MCM8 USP9Y MMP25 R3HDM2 ZNF664 DNAJB5 TMEM63B SLC25A6 VARS1 BTD ADK PRPF3 CCT5 CSE1L PYGO1 FAT1 C12orf57 ZCCHC17 UBE2L6 RBL1 NOTCH2NLA CPSF1 MARCKSL1 SEZ6L SLC39A6 MAP4K4 PARP6 CDK1 GLI3 CACNB3 TCERG1 CRLS1 CENPO CDK5R1 B4GALT3 SMARCA4 GRIA2 NFATC4 PTMA LARGE1 PPP1R18 MTURN RBM18 KIF5A SH3BP5 POLE RGMA DPYSL3 LYST PTPRZ1 DDX31 PPP2R3B DCX MEIS1 PHACTR1 NPIPB6 EBF3 MYT1 SIK1 HNRNPAB DDX56 SCN3A RNASEK SCRT2 KCNH2 TRIM59 TET1 NOC3L THSD7A CDON DBF4 ANKRD40 DPYSL2 TMEM255A NREP CACNA2D1 DCTN3 PMS1 PHLPP2 NECAP2 PDGFC KIF18A NOL4L BMPR2 NOVA2 TAFA5 CERS4 KLHL24 PRMT2 GPC1

Column: pnas.2415425122.sd01.xlsx-J_GeoMX_iSVZ1_vs_iSVZ2-label
Genes (8): COQ3 LY6G5B CERS4 CCP110 CD47 BMS1 PIMREG CREB3

Column: pnas.2415425122.sd01.xlsx-K_iSVZ2_vs_oSVZ-label
Genes (239): ZNF490 COMMD4 SAMD14 TMEFF1 C1orf198 PNRC2 ACTR10 CEP128 NUF2 THSD7A MEIS1 LHX1 NKIRAS2 DYNLL2 CDC45 NARF SNAP25 EEF1E1 SSR4 SMC2 DYNC1I2 FIRRM TMEM219 GLI3 ARHGAP21 KCNIP1 DPYSL5 ZNF90 ENO2 ZNF704 ATP8A1 MAP2 GCLC WRN RTN4 PTPRZ1 KIF15 KMT5B CCDC14 TOP3A GNL3 KIF2C SMAD1 SNRPA1 CKLF HEG1 SCG3 CENPW ABTB3 P2RX3 GTF3C5 NMNAT2 CCNI CD200 HOOK3 BASP1 CELF4 PRPF19 SYT6 SCN3A CSDE1 MAP4K4 MEX3A DNER CDK2 NBPF26 LDB2 BUB1B CSNK1E UQCR11 SEPTIN11 CACFD1 ALKBH7 RBM15 MPHOSPH9 DPM1 CDCA7 LZTS1 SOX2 CHMP1B SUPT16H LBH MPPED2 NACAD PIK3C3 TICRR PNP PROM1 BRIP1 RTL8C PPP2R3B MAGOH CCDC88A CASK OST4 KNL1 SYP CADM1 PTCD3 KIF18B FGFR1 DCX HIGD2A SRRM2 ATP6V1A ZNF610 YWHAQ C18orf32 CYP26A1 FKBP10 TDRP E2F2 YPEL5 PIK3R3 ST3GAL3 LDHA ACTL6B NFYB RPA3 SEMA4B OLFM1 ATCAY LEMD1 MAP3K13 RCAN2 PPP1R18 PABIR2 AARS1 ASF1B GAD1 GAP43 ENPP2 TOP2B NEDD4L SHROOM3 TCF19 ATAD2 RBM14 DNAAF9 RUSC2 NOP58 ADGRV1 GDI1 SCAMP5 NSUN3 UBE2QL1 KLF7 SSBP3 ZFTA FEN1 BRD8 LIN7A H1-1 HPF1 ZNF117 ALKBH2 PRIM1 CHD1L TMBIM6 PDE1B ESAM FANCG KDM1A FAM111B MRE11 SRSF2 BRSK1 RANBP17 ARL4A SRSF1 KDM6B FXN AFAP1 SMDT1 CSE1L TBCD DTD1 RTN1 CACYBP HCN4 RUSC1 BZW2 MTMR10 TULP4 GSTA4 INCENP RTN2 WDR47 SKIL NASP ID2 DBF4 SRSF3 GPM6A WSCD1 MSH6 ST7 SH3BGRL3 KIFAP3 DSN1 PLPPR3 TRAF3 ARPC2 POLA1 SMPD3 CYP26B1 ILF2 EMC10 UBE2T EHD1 TARDBP SNAP91 AURKB SPRING1 SFRP2 CORO2B DPYSL3 ZIC1 KHSRP TRIM59 PHLDB1 RACGAP1 CRYZ SEPTIN3 ARHGAP5 RCC1 YWHAG STAT5B MYT1 ZFP36L2 KIF5A MCM5 PPIL1 GRIN2D SFI1 SH3BGRL2 YEATS4 ARID4B SLF1
